Paper: PMC5564847
Source: Rummagene, which extracts columns of genes from supplementary tables. Genes are given as human symbols even where the study used another organism, and not in the table's order.

Column: oncotarget-08-50252.nxml--Identified_Driver_Genes
Caption: and BRCA-TCGA data were used for the identification and analysis of mutation profiles of 6**3**  Mutation profiles of identified top candidate BRCA driver genesCDH1*CBFB^CTCFMAP2K4*BCL6BTP53*NCOR1+PGRRB1*BRCA2*MCF2LCOL4A2GOLGA6L2ARID1A*SETD2*PIK3CDDNAH12FLNBZFP36L1LAMA1BRCA1*MAP3K1PTEN*ASB10NRK+DSPPMEF2APCDH11XCACNA1CGRIA3TTNFOXA1TBX3NOTCH2^ARHGAP35^HECTD4MAST1RUNX1^ADCY3+ROCK2PCBP2+ARID2*SDK2OBSCN*SCAF11STAT6GATA3*NID1ERBB3^DDX11+FRMD4A*PIK3CBBIRC6EGFR^RYR2DNAH14TBL1XR1PIK3CA^GPRIN2NBPF12ASH1LMLL3*FLG
Genes (39): ADCY3, ARHGAP35, ARID2, ASB10, ASH1L, BCL6B, BIRC6, CACNA1C, COL4A2, DDX11, DNAH12, DNAH14, DSPP, FLG, FLNB, FRMD4A, GOLGA6L2, GPRIN2, GRIA3, HECTD4, LAMA1, MAST1, MCF2L, MEF2A, NBPF12, NID1, NRK, OBSCN, PCBP2, PCDH11X, PGR, PIK3CB, PIK3CD, ROCK2, RYR2, SCAF11, SDK2, STAT6, TTN

Column: oncotarget-08-50252.nxml--BRCA_Drivers
Genes (58): ADCY3, ARHGAP35, ARID1A, ARID2, ASB10, ASH1L, BCL6B, BIRC6, BRCA1, BRCA2, CACNA1C, CDH1, COL4A2, CTCF, DNAH12, DNAH14, DSPP, FLG, FLNB, FOXA1, FRMD4A, GATA3, GOLGA6L2, GPRIN2, GRIA3, HECTD4, KMT2C, LAMA1, MAP2K4, MAP3K1, MAST1, MCF2L, MEF2A, NBPF12, NCOR1, NID1, NOTCH2, NRK, OBSCN, PCBP2, PCDH11X, PGR, PIK3CB, PIK3CD, PTEN, RB1, ROCK2, RUNX1, RYR2, SCAF11, SDK2, SETD2, STAT6, TBL1XR1, TBX3, TP53, TTN, ZFP36L1

Column: oncotarget-08-50252-s003.docx-0-Gene
Caption: variations and cancer subtypes of identified driver genes are retrieved, analyzed and tabulated in **Supplementary Table 2**
Genes (188): ABCA2, ABCB10, ACTN2, ADCY3, AHDC1, AKAP11, AKT1, AKT3, ANK2, AOAH, ARHGAP35, ARID1A, ARID2, ART5, ASB10, ASH1L, ATN1, B4GALNT1, BCL6B, BCL9L, BCR, BIRC6, BRAF, BRCA1, BRCA2, BRPF3, BTNL8, C1QTNF5, CACNA1A, CACNA1B, CACNA1C, CACNA1E, CASP8, CBFB, CDC27, CDC42BPG, CDH1, CELA1, CLTC, COL4A2, CTCF, DCHS1, DDX11, DENND4B, DNAH12, DNAH14, DSPP, EGFR, EP300, ERBB2, ERBB3, FAM13C, FBH1, FBN1, FGFR2, FLG, FLNA, FLNB, FMN2, FOXA1, FRG1, FRMD4A, GATA3, GOLGA6L2, GPR32, GPRIN2, GRIA3, HECTD4, HLA-DRB1, HRAS, HRNR, HS6ST1, HUWE1, ITGB4, ITPKB, ITPR1, ITPR2, KCNH1, KCNN3, KRAS, KRT1, KRT78, KRT79, KRTAP5-1, LAMA1, LRP1, LRRK2, MAP2K1, MAP2K4, MAP3K1, MAP3K4, MAST1, MCF2L, MEF2A, MGAM, MMEL1, MRPL24, MTOR, MTUS2, MYLK, NAP1L1, NBPF10, NBPF12, NCOA3, NCOR1, NCOR2, NID1, NOTCH2, NR1H2, NRK, OBSCN, OGFR, OLFML2B, OR2T2, OR2T35, OR5P2, OR6C76, OTOF, PABPC3, PARD3, PARP4, PCBP2, PCDH11X, PCDHA3, PCDHGA4, PCDHGB1, PDE3A, PDGFRB, PFKP, PGR, PHLDA1, PIK3CA, PIK3CB, PIK3CD, PIK3R1, PLCG2, POLE, PRKCB, PRMT8, PTEN, PTHLH, RAF1, RB1, RBM5, RBMX, RELN, RESF1, RNF17, ROCK2, RPS6KA1, RUNX1, RYR2, RYR3, SAAL1, SCAF11, SDK2, SELPLG, SENP1, SEPTIN10, SETD2, SF3B1, SH3PXD2A, SLC38A10, SMARCC2, SOS1, STAT6, TBL1XR1, TBX3, TFAM, THEM5, TMBIM4, TMTC2, TP53, TP53BP1, TPRX1, TSC22D1, TTN, UBXN11, USP36, VEZF1, VWF, WASHC2C, WDFY4, WDTC1, WNT9A, ZFP36L1, ZNF302, ZNF384

Column: oncotarget-08-50252-s002.docx-0-Identified_Breast_Cancer_Driver_Genes
Caption: identified from various breast cancer subtypes (detailed list of driver genes is given in **Supplementary Table 1**)
Genes (156): AARS1, ABCA12, ABCA2, ABCA6, ABCA7, ABCA9, ABCB10, ABCB6, ABCC2, ABCF1, ABHD17A, ABL1, ABR, ACACA, ACO1, ACO2, ACOT4, ACP3, ACTB, ACTG1, ACTL6B, ACTN2, ADAM23, ADAMTS1, ADAMTS2, ADAMTS7, ADAMTSL1, ADCY3, ADCY9, ADD1, ADGRV1, AHDC1, AKAP11, AKAP4, AKT1, AKT2, AKT3, ALDH2, ALMS1, ALPG, ALPP, AMMECR1, AMPH, ANGPTL6, ANK2, ANKRD30B, ANKRD36C, ANLN, ANO4, BICRA, FLT4, FMN2, FMNL2, FN1, FN3K, FNDC1, FNDC4, FOXA1, FOXJ3, FOXP4, FRAS1, FRG1, FRMD4A, FSIP2, FUT2, FXR1, GABRA4, GABRD, GAGE2D, GALNTL6, GATA3, GCN1, GDI1, GEMIN4, GIGYF1, GIGYF2, GIMAP7, GIPC3, GLG1, GLYR1, GNAZ, GNRH2, GOLGA2, GOLGA3, GOLGA6L2, GOLGA6L6, GPR158, GPR32, GPRIN1, GPRIN2, GPS2, GRB7, GRIA1, GRIA3, GRID1, GRIK2, GRK2, OR6A2, OR6C76, OR7C1, OTOF, OTOP1, P2RX2, PABPC3, PACS2, PAPPA, PARD3, PARP4, PASK, PAX2, PAX6, PCBP2, PCDH10, PCDH11X, PCDH12, PCDHA1, PCDHA3, PCDHAC2, PCDHB10, PCDHB11, PCDHB14, PCDHGA1, PCDHGA4, PCDHGB1, PCED1A, PCK2, PCNT, PCSK9, PDCD11, PDE1C, PDE3A, PDE4B, PDGFRB, PEAR1, PER3, PEX5L, PFKP, PGR, PHC2, PHC3, PHF12, PHF2, PHLDA1, PHLPP1, PHOSPHO1, PIGO, TENT4A, VEZF1, VILL, VIT, VPS13A, VPS13B, VPS13D, VPS18, VWF, WBP1

Column: oncotarget-08-50252-s002.docx-0-Identified_Breast_Cancer_Driver_Genes_1
Caption: identified from various breast cancer subtypes (detailed list of driver genes is given in **Supplementary Table 1**)
Genes (159): ADGRB1, AOAH, AP1S1, APC, APOBR, AQP7, AR, ARAF, ARFGEF1, ARHGAP35, ARHGAP5, ARHGEF15, ARHGEF17, ARHGEF38, ARID1A, ARID2, ARSB, ART5, ASB10, ASCC3, ASF1A, ASH1L, ASXL2, ATF6, ATM, ATN1, ATP6V1B1, ATP8B2, ATXN1, AXIN1, AXL, B4GALNT1, BACH2, BAIAP2L2, BAP1, BAX, BAZ2B, BCAR1, BCAR3, BCL11B, BCL6B, BCL9L, BCR, BDP1, BIK, BIRC6, BMP1, BPIFB4, BRAF, BRCA1, GRIN2A, GRIN2B, GRM6, GTSE1, GUCY2C, H3C2, HCFC1, HDAC2, HDAC6, HDGFL2, HECTD4, HECW1, HELZ2, HERC1, HERC2, HLA-A, HLA-B, HLA-DRB1, HLA-DRB5, HLF, HMCN1, HMGXB4, HNF1A, HNRNPD, HOXA1, HOXB1, HOXB3, HOXD11, HOXD9, HRAS, HRCT1, HRNR, HS3ST4, HS6ST1, HS6ST2, HSPA9, HSPD1, HSPG2, HUWE1, IDH1, IFI27, IGDCC4, IGSF1, IGSF3, IKBKB, IL1RAPL1, IL27RA, IL6, INHBA, LARGE2, PIK3CA, PIK3CB, PIK3CD, PIK3R1, PIK3R3, PIKFYVE, PKD1, PKHD1L1, PKP1, PLA2G15, PLA2G4A, PLCB4, PLCE1, PLCG1, PLCG2, PLK1, PLOD3, PLS3, PLXNB2, PMEPA1, POLA1, POLD1, POLE, POLI, POLR1A, POLR2J, POM121, POMT2, POTEE, POU4F1, POU4F2, PPP1R12B, PPP1R3B, PPP4R4, PRKAR1A, PRKCA, PRKCB, PRKDC, PRKG2, PRKRA, PRMT8, PRPF8, PRRG3, PRRX1, PRSS53, PTCD3, PTCH2, PTCHD1, PTEN, PTH2, WNK1, WNT9A, WRN, WTAP, WWC3, XDH, XPC, XPO1, XPO5

Column: oncotarget-08-50252-s002.docx-0-Identified_Breast_Cancer_Driver_Genes_2
Caption: identified from various breast cancer subtypes (detailed list of driver genes is given in **Supplementary Table 1**)
Genes (156): BRCA2, BRPF3, BTNL8, C12orf42, C14orf180, C1QTNF5, C2CD5, C7, C9orf43, CACNA1A, CACNA1B, CACNA1C, CACNA1E, CACNA1F, CACNA1S, CADM1, CADM2, CAMSAP3, CAMTA2, CAP1, CAPN1, CAPN2, CASP8, CASQ2, CASR, CASZ1, CBFB, CBLB, CCDC14, CCDC184, CCDC27, CCDC66, CCND3, CCS, CD180, CD1E, CD300LG, CDC27, CDC42BPG, CDC42EP1, CDC6, CDH1, CDH10, CIMIP1, CRACD, ICE1, INO80, INPP5A, INPPL1, INSYN1, IQCC, IQSEC2, IQUB, IRF3, IRF5, IRS1, IRS4, ITGAM, ITGB1, ITGB2, ITGB4, ITGB6, ITPKB, ITPR1, ITPR2, JCAD, JPH4, JTB, JUN, KBTBD6, KCNB2, KCNH1, KCNJ12, KCNJ15, KCNN2, KCNN3, KCTD19, KDELR1, KEAP1, KIF14, KIF16B, KIF1B, KIF4A, KRAS, KRT1, KRT38, KRT78, KRT79, KRTAP10-7, KRTAP17-1, NECTIN1, NOL4L, NWD2, PTHLH, PTPRT, PXDN, PXDNL, RAB40C, RAB42, RAF1, RAI1, RALGAPA2, RALY, RANBP2, RARA, RARB, RASGRF2, RB1, RBM12, RBM15B, RBM19, RBM5, RBMX, RCC1, RELN, RESF1, RETSAT, REV3L, RFC4, RGL2, RGPD3, RHO, RHOA, RHPN2, RNF113A, RNF17, RNF213, RNPC3, ROCK1, ROCK2, ROR2, RP1L1, RPGR, RPL22, RPS6KA1, RREB1, RSPH6A, RTEL1, RUBCN, RUNX1, RUNX1T1, RYR1, RYR2, SPATA31H1, TMEM131L, TSPOAP1, USF3, ZBTB4, ZBTB41, ZC3H18, ZEB2, ZFHX3, ZFP36L1, ZFP36L2, ZFP64, ZHX1

Column: oncotarget-08-50252-s002.docx-0-Identified_Breast_Cancer_Driver_Genes_3
Caption: identified from various breast cancer subtypes (detailed list of driver genes is given in **Supplementary Table 1**)
Genes (157): ADA2, CDH23, CDH24, CDK12, CDKN1B, CECR2, CELA1, CELSR2, CEP164, CFP, CHD1L, CHD3, CHD6, CHD8, CHERP, CHM, CHRM2, CHRNB4, CIC, CLSTN2, CLTC, CNGA3, CNN2, CNOT3, CNPY3, COBLL1, COL12A1, COL14A1, COL1A2, COL4A1, COL4A2, COL4A5, COL5A1, COL7A1, COMP, CPS1, CRAT, CREBBP, CRISPLD1, CRMP1, CROCC, CRYGA, CSPG4, CT47B1, CTCF, CTNNAL1, CTNND2, CTSA, CTU2, KRTAP4-5, KRTAP4-7, KRTAP4-8, KRTAP5-1, KRTAP5-5, KRTAP9-1, KRTAP9-9, KSR1, LAMA1, LAMA2, LAMA5, LAMB4, LAMC1, LCA5L, LCMT2, LCT, LDLR, LENG9, LGALS9B, LIFR, LIMK1, LIMK2, LIPN, LOXL3, LRBA, LRCH3, LRP1, LRP1B, LRP2, LRP4, LRRK2, LSR, LTBP2, LURAP1L, MAB21L1, MACF1, MAFA, MAGEA8, MAMSTR, MAP1A, MAP1B, MAP2K1, MAP2K4, MAP3K1, MAP3K10, MAP3K4, MAPRE3, MARK2, MAST1, RYR3, SAAL1, SAFB2, SARDH, SATB2, SBF2, SBNO2, SCAF1, SCAF11, SCML1, SCN10A, SCN2A, SCN3A, SCN4A, SCN9A, SDK2, SEC14L5, SELP, SELPLG, SENP1, SEPTIN10, SETD2, SETDB1, SF3B1, SF3B4, SH3PXD2A, SHROOM4, SIGLEC1, SIGLEC7, SIK3, SKIDA1, SLC10A4, SLC16A2, SLC23A2, SLC25A5, SLC26A9, SLC30A5, SLC38A10, SLC4A11, SLC4A4, SLC4A5, SLC9A2, SLITRK2, SLK, SMAD2, SMAD4, SMARCA4, SMARCAL1, SMARCC2, SMG1, ZMYND8, ZNF185, ZNF302, ZNF362, ZNF384, ZNF467, ZNF585A, ZNF592, ZNF687

Column: oncotarget-08-50252-s002.docx-0-Identified_Breast_Cancer_Driver_Genes_4
Caption: identified from various breast cancer subtypes (detailed list of driver genes is given in **Supplementary Table 1**)
Genes (157): CUBN, CX3CR1, CYP11B1, DAAM2, DAB2, DAPK1, DAZAP1, DBH, DCHS1, DCP1B, DDHD1, DDX11, DDX27, DENND4B, DHX32, DHX37, DIAPH1, DISP1, DKC1, DMD, DMKN, DMXL1, DMXL2, DNAH12, DNAH14, DNAH2, DNAH3, DNAJC11, DNAJC13, DND1, DNMT1, DSCAM, DSG3, DSP, DSPP, DST, DUSP10, DYNC2H1, DYSF, E2F4, ECM2, EEF2K, EFNB3, EFTUD2, EGF, EGFR, EGR1, EHBP1L1, EIF4G3, KMT2C, MCC, MCF2L, MCTP2, MDN1, MED14, MED15, MEF2A, MEGF8, MEIS1, MET, MGA, MGAM, MICAL3, MID1, MLLT10, MMEL1, MOCOS, MOV10L1, MPDZ, MPEG1, MRPL24, MSH2, MSH3, MSN, MST1, MTBP, MTDH, MTOR, MTUS2, MUC12, MUC2, MUC4, MUC5B, MUC6, MYB, MYBL1, MYBPC3, MYCBP2, MYH14, MYH6, MYH7B, MYH9, MYL1, MYLK, MYO18B, MYO5A, MYO7A, MYO7B, SMTN, SMURF2, SNAPC4, SOS1, SOS2, SPEN, SPHKAP, SPRED3, SPTA1, SPTAN1, SPTB, SPTBN2, SPTBN5, SRCAP, SRFBP1, SRRM2, SRRT, SSC5D, STAB1, STAT6, STK11, SUPT5H, SUPT6H, SV2A, SVEP1, SVIL, SYNE1, SYNE2, TAF1B, TAF1L, TAS2R43, TBC1D4, TBC1D8, TBL1XR1, TBX18, TBX22, TBX3, TCERG1, TCF7L2, TCOF1, TCP11, TEAD2, TEP1, TERF2IP, TET3, TEX15, TFAM, TFE3, TG, THEM5, WDFY4, WDR44, WDR55, WDR73, WDR81, ZMYM3, ZNF717, ZNF75D, ZNF772

Column: oncotarget-08-50252-s002.docx-0-Identified_Breast_Cancer_Driver_Genes_5
Caption: identified from various breast cancer subtypes (detailed list of driver genes is given in **Supplementary Table 1**)
Genes (156): ELAC2, ELFN2, EML4, ENPP2, EP300, EPDR1, EPPK1, ERBB2, ERBB3, ERBB4, ERCC6L, ERLIN2, ETV4, EXOC6, EXT1, F5, F8, FAM111B, FAM117B, FAM13C, FAM171B, FAM174B, FANCD2, FASN, FASTKD3, FAT1, FAT2, FAT3, FAT4, FBH1, FBN1, FBN2, FBN3, FBXL17, FBXW7, FBXW9, FCGBP, FGFR2, FGFR3, FGFR4, FLG, FLNA, FLNB, FLNC, GARIN5B, MYO9B, MYT1, NACAD, NAP1L1, NASP, NBAS, NBPF10, NBPF12, NBPF9, NCAN, NCAPD3, NCF4, NCOA3, NCOR1, NCOR2, NDC1, NDUFV3, NEB, NEK1, NF1, NFE2L3, NFKB1, NFKB2, NHS, NID1, NKTR, NLRC4, NLRP13, NMT2, NOTCH1, NOTCH2, NOTCH3, NOTCH4, NPEPPS, NR1H2, NR4A2, NRCAM, NRK, NUP42, OBP2B, OBSCN, OGFR, OLFML2B, ONECUT2, OR10R2, OR11H1, OR2T2, OR2T35, OR4D10, OR5P2, RIPOR1, THNSL2, THOC1, TICAM1, TJP3, TLN1, TLR4, TMBIM4, TMED10, TMEM184A, TMEM247, TMEM74, TMPRSS13, TMTC2, TNKS, TNPO3, TNRC18, TNS1, TOPBP1, TP53, TP53BP1, TPD52L2, TPP1, TPP2, TPRX1, TPTE2, TRIM51, TRIM6-TRIM34, TRIOBP, TRPM5, TRPM6, TRPV2, TSC22D1, TSHR, TSLIG3C, TSPEAR, TTN, TYRP1, U2AF2, UBR5, UBXN11, UNC13A, UNC79, USH2A, USP32, USP34, USP36, USP8, UTP3, UXS1, VCF1, VCPIP1, WASHC2C, WDTC1, XRN1, ZAN, ZIC2, ZIC3, ZNF831, ZNF841, ZSWIM8
